Paper: PMC8251507
Source: Rummagene, which extracts columns of genes from supplementary tables. Genes are given as human symbols even where the study used another organism, and not in the table's order.

Column: main.nxml--Gene_symbol
Caption: change, NTRK2: -4.9 fold change and PLAT: -4.3 fold change in the obese group (**Table 3**)  Upregulated genes (n = 4) and downregulated genes (n = 5) in the obese group compared with the control group in RNA-seqFOLH1LOC100855540ALAS2NTRK2−4.3
Genes (7): ALAS2 BCL2L15 FOLH1 NDUFV3 NRCAM NTRK2 PLAT
